Gene lists read by software from the paper's tables and supplementary files (Rummagene). Names were converted to human gene symbols, whatever the organism studied; row order is not kept.

Genes (16): AGRN, CASZ1, CUBN, ERCC4, EVC, FAT3, FRMPD4, MINK1, MST1, NBEAL2, PRSS37, REN, RP1L1, SCAPER, SCNN1A, SMS
Column: 13023_2015_235_MOESM1_ESM.pdf-2-MINK1

Paper: PMC4428506
